Paper: PMC5022563
Source: Rummagene, which extracts columns of genes from supplementary tables. Genes are given as human symbols even where the study used another organism, and not in the table's order.

Column: v1.xml-Table_3-Gene
Genes (23): JPH2, PLN, TNNT2, PRKAG2, TCAP, TNNC1, TTN, LDB3, TPM1, ANKRD1, MYBPC3, ACTN2, ACTC1, MYOZ2, TNNI3, LAMP2, MYL2, CSRP3, MYH6, GLA, MYH7, MYL3, VCL

Column: v1.xml-Table_4-Gene
Genes (24): VCL, DES, PLN, TMPO, TNNI3, ACTN2, LMNA, TPM1, DMD, CSRP3, ACTC1, TNNT2, SGCD, TCAP, MYBPC3, ABCC9, ANKRD1, MYH6, MYH7, SCN5A, TTN, EYA4, TNNC1, LDB3

Column: v1.xml-Table_5-Gene_affected
Genes (31): TTN, DSP, VCL, DES, RYR2, LDB3, TNNI3, TMEM43, PLN, TGFB3, MYL3, DSG2, PKP2, CSRP3, DMD, TCAP, DTNA, ABCC9, MYL2, DSC2, TNNC1, MYBPC3, JUP, LMNA, TPM1, ACTC1, ACTN2, TNNT2, SGCD, MYH7, SCN5A
